Paper: PMC10908027 (part 3 of 3)
Source: Rummagene, which extracts columns of genes from supplementary tables. Genes are given as human symbols even where the study used another organism, and not in the table's order.

Column: 12967_2024_5040_MOESM2_ESM.xlsx-Table_S11-Cluster_6
Genes (624): CGGBP1, PROSER2, MYO1E, PLPP3, CD53, DEFB135, PRSS21, TMEM192, POU4F1, SINHCAF, FRMD5, SLC23A2, LONRF1, CXXC1, HTR5A, PUS1, FAM216A, SH3D19, TLCD3B, TOMM22, SLC39A3, KIF1A, MALSU1, RIPK4, COQ8A, ACADS, CNOT10, STK35, RREB1, FLVCR1, PPIL1, MRPS23, IFNAR2, TCF24, TACC2, SIAE, FAM181B, B4GALT6, CHML, METTL6, MEIS1, PTPN3, SDHC, TBC1D16, SYCP2, GCNT2, FBXO16, NAPB, OR6C75, PNO1, YDJC, CAMKMT, MYBPHL, NFYA, QPCTL, ACAD10, FGF20, OPN1LW, XKR8, PCDHB11, SLC38A9, ST8SIA1, NES, EPHX3, DNAAF10, HIBCH, GGN, SFT2D3, POLR1A, STKLD1, CC2D1A, POMK, OTUD7B, HOXA5, MRPL30, FAM53A, IFNLR1, MTR, OR1E2, APH1A, GAR1, POLR3GL, DHX33, LAPTM4B, LDHC, OLIG1, CLN6, VARS2, ATP8B2, MATK, FAIM, LARS2, CNTNAP3B, ACTRT3, CYYR1, AP5Z1, BAIAP2L1, ATRN, AVL9, MICAL3, RPL22L1, LLPH, SLC25A11, HDC, DTNBP1, MEX3C, HS2ST1, GPKOW, LAMB4, PCMTD2, RIMS2, LMOD3, MGME1, CIITA, SLC13A4, WDR24, TLX2, WDR37, MPHOSPH8, ARL5A, TMEM97, ITPKB, RPS10-NUDT3, CTSV, SHLD1, CDKN1A, RNF8, PPTC7, KLHL18, LBX2, LDAF1, GDA, MOB1B, TBC1D8, OR10AC1, FAM78B, TACO1, PCYT2, EXOSC2, PMP2, ABL2, HSPH1, MAP3K3, TPD52, HMX3, CYP27C1, SERINC5, SACK1E, UBASH3B, SLC67A2, RBM43, GEMIN5, RRP12, MED18, POLR3A, XPR1, FITM2, ICA1, TES, GORASP1, MFAP3L, PRR23C, NPB, FTHL17, FARS2, GAS2L3, USP27X, KCNQ5, VPS4B, RCL1, GLIPR1L2, THOC5, CC2D2A, ABCB8, NOCT, DELE1, AREG, ZNFX1, WDR18, SLC27A4, SNX27, PSMA4, NUDT19, TOP1, SLC4A11, ZNF274, LGI3, KRTAP10-9, SYNE4, RALGAPB, RPUSD2, ZNF322, PIGU, INTS15, ULK3, IRS2, B4GALT3, CTDP1, HLA-DRA, APEH, DDX31, AP1S3, HAGHL, NRG4, TNFRSF11A, ABT1, NSUN5, TP53INP2, SAMD15, GRXCR2, NEIL1, SLC45A4, TMEM190, SHISA8, VAT1, SMCR8, ZNF587B, SCD, MAP3K11, RPS6KA5, BCL7A, SH2B3, OR51E2, USP19, IL1RAP, ABCA10, CDC14A, CAMK2A, ARL8B, REEP6, LITAF, MMP15, GOLPH3L, BZW2, RASGRP2, EXOSC5, CDKN2D, ZNHIT2, KISS1R, ZBTB10, RANGRF, SESN3, CERKL, CYP2J2, BOD1, ZFP64, MAG, TJP3, KLRD1, TNFRSF10C, SLC25A5, APOOL, LTBR, ATG4D, ZFYVE26, ZNF732, DLEU7, MYH10, ARFGEF2, LHFPL2, ERN2, LPGAT1, F2, GDF11, PEMT, RRP9, SPATA2L, GUF1, TNIK, TBC1D14, BMPR1B, NQO1, OXNAD1, TMEM164, SKOR1, PCSK1N, RAB39A, SLC19A1, NKX1-2, OR7C2, HLA-DPB1, FNIP2, FBXL19, POLDIP2, CHTOP, ZNF697, CNFN, NDUFAF6, ABCC10, JMJD4, RFX5, ACSL6, HLA-DMA, ST3GAL6, GLDC, LOXL3, AMMECR1L, NEDD4L, PCDH1, ZNF845, SERBP1, CRIP3, TOMM70, FNDC10, GSK3B, KLHL12, TUBB4A, EXOC6B, AARS2, CBX3, PDE3B, OR4S1, VRK2, EDEM2, BCL2L2-PABPN1, PGGHG, OR6C1, MRGBP, FOXRED2, FAM86B1, ZNF121, REC114, SEMA6B, CIMAP3, ZNF843, SMARCD2, VAX2, PGAP1, SLC47A2, LRRC26, KRAS, GBA1, CIMAP1B, TSR3, TLR8, EFTUD2, DGKZ, TRMT61A, FAM185A, MAGEB3, NFATC2, SERTM1, TRPM4, LRAT, HOXB13, CDC25A, TSEN34, WRNIP1, LAMC3, KLHL23, TBC1D31, NR5A2, PCDHB6, RTN4R, MISO1, SLC5A6, GPCPD1, TOP1MT, TDRD3, PLEKHB2, MDGA1, THUMPD3, ABHD4, SLC12A3, NAT9, IL1RAPL1, PITPNM2, NIT2, CPLX2, GYS1, GSC2, ZDHHC24, EVX2, ANAPC1, HSP90AB1, RAB11FIP1, LGALS3BP, TPST2, GGCX, PHLDA3, MTMR14, PITPNM1, WDCP, EHBP1, ADRA2B, ADAM22, EDC3, ZC3H7A, UNC13A, MCC, TDRD7, MRPS2, DNAAF5, DTD2, ADGRL2, AGTPBP1, PRSS1, TRPM8, IL6R, ARHGAP19, MYC, IMP4, NRP2, ARHGEF3, APAF1, KCNF1, ANKLE1, RELL2, OR4M2, MMP17, LDHB, ADAT2, NLE1, SORBS1, C2CD4C, ANKRD63, MRPL28, EXTL1, MRPL32, CSF2RB, TBC1D10A, SPRING1, PRNP, USP2, ABCB7, PTRH1, LIG3, HLA-DRB1, CCDC182, FMO4, TXNL4B, FCHSD1, CEP350, GPR160, SIMC1, PTGR3, RPLP0, GULP1, MNX1, HGH1, TRMT2A, SFT2D2, KLF11, PWP2, ADCY9, ZNF850, RASGRP1, GSN, PLEKHF1, SEMA3D, TAF5L, TTLL12, AGPAT2, DNAJB14, ATP11A, HLA-DPA1, HAAO, STAT6, PES1, TAF1L, KBTBD6, LARP4, ATP2A2, RAP2B, RTKN, ALDH1A3, PGAP6, CDKN1C, OR10Q1, CCDC138, GPAT3, TAB1, MRPS11, FANCB, CHAMP1, FLG2, ENTPD6, LRRC20, HLA-DQB2, NIPSNAP1, HLA-DRB5, PACC1, PA2G4, RHCE, VPS18, TERF2, SPTSSA, CDS2, THAP2, MIPOL1, PRAMEF25, ERMP1, ANK2, CHST6, TTF2, GNG7, IFNA4, FXN, OR8K3, SEC23IP, SCAND1, SLC25A30, CHD1L, POU4F3, GALNT12, TNP2, METTL8, TTL, OPN1MW2, MLEC, PEPD, NOP14, UMPS, ABCC8, TMEM160, RANBP17, VAX1, KIF16B, FREM2, HELZ, NKRF, TGIF2, SEMA4G, DPP7, BLTP2, HACD3, AP1B1, ITIH5, HOXB2, BAX, TAMALIN, FOXO4, MAPKAPK3, SGSH, B3GAT1, PHKG1, PACSIN2, FMN1, ESS2, ZSCAN29, TLX3, SLC1A6, KRABD2, PAK4, PARVB, ATXN7L3B, WNK4, TRNP1, SCD5, FBXO43, CCDC71, ARPIN, NDUFV1, GID8, TANGO6, COG4, GLUD2, CD2BP2, MELTF, PPIAL4F, FUS, MIEF1, OR8G5, TCF25, RAD54L2, TMEM121, MCM3AP, FOXA1, NIT1, CFAP97, EPB41L5, PARN, PRX, LRFN1, PREX1, KLF4, SDAD1, HEATR5B, NICOL1, SUMF2, UQCC1, UTP20, RRM2B, AP3M2, ENDOG, FOXJ1, PYCR1, TUSC2, FLAD1, PLTP, NEURL4, GTF2H3, WDR77, NALF2, RPP14, BBS5, GMPR, HLA-DMB, NUDT17, TRIM35, PPP1R3A, ABCB6, KCNK3, SPART, SLC25A34, SUMF1, SULT4A1, HAND1, ALKBH8, ADCK2, PLAT, CCNO, ZNF516, SLC39A12, H2BC26, KRTAP25-1, OR2AG1, TTI2, IARS2, LRCH4, BPNT1, KCTD15, LTAP1, MRPL45

Column: 12967_2024_5040_MOESM3_ESM.xlsx-Table_S1-MHC-II_activation
Genes (44): RFX5, CDK7, CD82, ATF1, SMARCA4, SPI1, IFNG, USF1, IRF4, CARM1, RFXANK, STAT1, HLA-DPB1, HLA-DRB1, IRF2, CIITA, CD74, CD53, LGMN, HLA-DQA1, NFYC, CTCF, CD9, NFAT5, NFYB, CTSS, HLA-DMA, TCF3, NFYA, POU2F1, HLA-DOB, RFXAP, CREB1, CD81, CD63, IL12A, IL4, IRF1, CCNT1, HLA-DMB, HLA-DOA, HLA-DRB5, CDK9, HLA-DPA1

Column: 12967_2024_5040_MOESM3_ESM.xlsx-Table_S2-MHC-II_inhibition
Genes (12): TLR2, TAF7, BGN, ZMYND8, EZH2, SUZ12, TGFB1, IL10, HSPA5, PRDM1, FOXP1, HSPD1

Column: 12967_2024_5040_MOESM3_ESM.xlsx-Table_S3-EMT_process_activation
Genes (62): MEST, THBS1, ITGB1, FAP, FGF7, FRAS1, SNAI1, VEGFA, PLOD2, TCF15, FMOD, POSTN, LAMA1, AP3B1, PTX3, ADAM9, MGP, SCG2, MMP14, POU3F1, KRT9, KRT10, MET, COL1A2, SPP1, HRNR, TGM3, VCAM1, SLC2A10, OXTR, CAP2, WNT5A, HOXA7, ITGB3, HPSE, NGFR, LRP4, RBPJ, KDR, PAX6, MYLK, COL5A3, ATP8A2, PDGFA, COL5A2, CDH3, LAMC1, GREM1, FLNA, ASCL4, COL4A2, LIPM, SERPINE2, SCEL, TIMP1, CALD1, SNTB1, WNT16, TPM4, EGFR, COL4A1, IFT74

Column: 12967_2024_5040_MOESM3_ESM.xlsx-Table_S4-Tsoi_Signature
Genes (516): LGI3, SELENBP1, TRPM1, COL5A1, IL4R, TSPAN7, ATP8B1, ITGA2, SAMD11, AKAP19, TMEM184A, GDF15, NTNG1, NUAK1, CCDC69, CPN1, SIRPA, SCRG1, SACK1G, CDH13, ADAMTSL1, TPBG, DOCK5, QPCT, ST8SIA5, CRIP2, BDNF, ID4, KRT18, ENTHD1, ABCA8, DSTYK, ASB2, PRSS23, DMBT1, PLA1A, CYB5R2, SACK1H, MAP1LC3A, MAMDC2, ADCY1, CPA4, EFNB2, CITED1, COL4A1, PRDM7, PRICKLE2, CITED2, TGFBI, SH3PXD2A, SLC16A2, ZNF704, CHCHD10, CREB3L1, PLAC8, SOX9, TOR4A, EPHA5, LINGO1, MAT1A, OCA2, NMNAT2, ABTB3, ANTXR2, TRIM63, VIT, FAM20C, SPOCD1, PLAU, AXL, TUBB4A, SH3RF2, CDK5R1, CORO6, ITGA3, FREM2, STK32B, PRDM1, ABCB5, CRIM1, LAMA4, BEST1, GDA, OGDHL, MCC, S100A2, PTPRZ1, C11orf96, NELL1, ANKRD1, STX1A, P2RX7, SLIT2, FREM1, FMN1, SLC8A1, LYPD6B, KRT7, LGALS3, HSD17B14, IGFN1, SPRY4, CELF2, GAB2, CADM4, ESRP1, PXYLP1, MYEOV, CACNA2D3, GLIS2, FZD2, KIAA1755, GYG2, PMEL, CDH1, TOX2, FYB1, MERTK, TFAP2C, SERPINA5, PKP2, KCNMA1, SLC35F1, ODAD2, MAPK4, EPHB3, GLI2, NEGR1, EHF, GJB1, DKK1, SLC16A6, GFOD1, AGMO, TSPAN13, FOXF1, CCL2, ALDH1A1, FLNB, NTN4, PBX1, LRRC15, LDB3, PLEKHA6, HES7, PLXNC1, NKAIN4, PCDH1, GPM6B, RENBP, ALDH1A3, TYR, VGF, CADM3, ST8SIA1, PCSK6, DAPK1, NRG3, TRERF1, PXDN, STXBP6, ITGB8, WNT5A, RAP1GAP, TLR4, FOXA1, BMP2, DUSP15, NTM, KRT80, IER3, FCGR2B, ASPNAT, CHCHD6, QDPR, SLC24A5, NGEF, DENND2D, ADAM23, JUP, SEMA3E, CCDC88C, EGFR, NAV2, MMP15, CLCF1, RUNX2, SYNPO, AIM2, CX3CL1, GREB1, PDGFRB, INSYN2B, TBL1X, ANKRD30B, CDH3, MT2A, ZNF469, COL12A1, TGFA, SLC14A1, IL11, RAB27B, ZDHHC11B, IL12RB2, PODXL, INPP4B, ATP6V0A4, FAT3, SLC27A3, BCL2A1, NR4A3, NMT2, KISS1, ID1, DPYD, CXCL8, CAPG, SEMA6A, ZNF467, PITX1, NPR1, ADGRG1, CALB2, TMEM40, TNFRSF14, GATA2, FBLIM1, MYO10, TPM1, DRD2, BCHE, BMERB1, VEPH1, SLPI, TMCC2, AR, MPP4, GPR176, ROBO4, SLITRK6, LAMA1, MUC5B, PLEKHH1, SERPINB7, JUN, MFAP3L, AKR1C3, ZNF185, BMAL2, DEPDC7, SORL1, GPRC5B, GAPDHS, CNN1, SLC7A8, STRA6, TWIST2, CADM1, S100A6, MOB3B, STK32A, ARL4C, THSD4, TBC1D7, FERMT1, FLT1, STC2, TDRD3, MBP, PCSK5, ST3GAL6, CDH4, TBC1D16, NRP1, CLMP, MYO1D, BIRC7, ATP10A, RASSF3, GLIPR1, C12orf75, PCDH7, LRRTM4, RAPGEF4, SECTM1, ADCY2, HRH1, LGI4, OPRD1, SORCS1, CEMIP, IRX6, GPRC5C, TTC39A, COLEC10, RGS12, PFKFB2, CARD11, DIO2, MLANA, RNF144B, PMP2, PTX3, ABCG2, CD96, MECOM, GHR, AJUBA, SCUBE2, COL11A2, CFAP61, TTYH2, ANK2, TLE4, ACSL5, CTSS, CHN2, FCER1G, UGT2B7, ANO4, CDYL2, TPPP, PLBD1, KCNN4, FMNL1, SERTAD4, GYPC, DIPK1C, CARD10, VIPR1, SLC12A8, SYT1, CAV1, LXN, COL9A1, F2RL1, CYP2S1, GDF11, SFN, BNC1, STAC, MT1E, HHEX, PHACTR1, ASAH1, CEACAM1, MGST1, DCT, SLC2A1, TBC1D2, PRR5, PAPPA, FAM171A1, PRKCB, APOC1, RFTN2, PPARGC1A, FOXC2, RNASE1, FAT4, ELFN2, ABCA6, GRIK2, COL13A1, VASN, PDE3B, SLFN11, SFRP1, FEZ1, IGFBP6, SDK1, ARHGAP29, CCL18, HPS4, GDNF, DSE, SULF1, SLAMF7, ACP5, SAMD12, CHST2, CCDC9B, GAS6, PADI3, EML1, HTR2B, BAALC, ZIC2, PRUNE2, IL31RA, SPRED3, IL16, BST1, XYLT1, IRF4, BASP1, GOLGA7B, KCNAB2, TMC6, RNLS, SMAGP, TCAF2, FLNC, WFDC1, VEGFC, ERRFI1, LOXL3, CCDC171, PSG9, TYRP1, ANGPTL4, SLC16A14, ZDHHC2, HMOX1, SQOR, CCN1, IRS1, TMEM200A, GNPTAB, APOE, PI15, SPOCK1, TNFAIP2, ATP6V0D2, CDK15, LOXL4, PLAUR, SHISA2, GPR143, SCN5A, KLF15, ANXA1, PDGFC, SOD3, PHLDA2, TNFSF18, ABCC3, GALNT6, DOCK2, KCP, SLC5A4, CHL1, PSG5, PRSS33, SLC38A4, CD163L1, GATA3, INHBA, FJX1, CAPN3, CSRP2, CARD14, NRG1, TMEM47, RLBP1, EBF3, LDOC1, UBAP1L, MICAL2, TNFRSF12A, IGSF11, FAM174B, RUNX3, KRT86, CA14, NRXN3, PYCARD, SOX2, LSAMP, F3, VAT1, IL1B, AMIGO2, REN, KRT8, SLC24A3, GAS7, CTTNBP2, TOX, PLA2G7, IL7R, CHST1, TMEM171, GRK3, MITF, F2RL2, SLC45A2, RAB38, SCNN1A, FAM135B, PMEPA1, TSPAN10, OLIG2, DNAJA4, RAMP1, KAZN, FAM167B, NALF1, UCP2, BCAS3, GFRA1, GPNMB, ABCD1, PSG4, LAMC3, KRT81, RRAGD, NES, PAWR, H2AJ, HAS2, GALNT3, LRGUK, FOSL1, PKIA

Column: 12967_2024_5040_MOESM5_ESM.xlsx-Table_S1-TCGA_dataset_PROGNOSTIC_SIGNIFICANCE
Genes (491): CKM, LOXL4, SCO1, ITGA3, DNAH9, UCN3, SEC11C, CTDSPL2, SEMA4F, CPNE2, ABCB7, CHI3L1, WIPI2, DDTL, CTR9, ZNF239, EPX, PTGES, ZNF572, LGR6, ZFP37, NUDT9, OLFM1, ZNF443, ITGB6, LITAF, NELL1, UNC45B, GUCY2C, CTSZ, ARL5B, C6orf136, ADAMTS6, SYNPO2L, WDR43, LGALS8, MAML2, PRTFDC1, PATE4, ITGA5, ST3GAL6, BEST3, AHSG, SLC9A1, IL13RA1, DSG2, MXD4, KPNA4, SDCBP, UNC93A, TTLL11, CECR2, NRG1, FDXACB1, SFXN4, STEEP1, HINFP, HDAC4, IL31RA, CHRM5, CYREN, FUT1, HOXA11, CSKMT, LCN15, HES4, SBDS, WDR18, ZFP14, DPF2, MYBPHL, ZNF48, CASP9, SLC10A5, LOX, CLDN1, SGSM1, PTPRH, PNLIPRP3, TNFSF4, ZNF502, LRP11, STOX1, GALNT14, KIAA0040, ERLIN2, AR, MYCBPAP, TRIM62, PRKAR2B, CA14, ZNF699, CCDC152, TAGLN2, CTBP2, SOX8, IQSEC2, RAI14, DMAC2L, C7orf25, KRT8, DUSP6, NRTN, CCR8, ZBTB5, APOM, ZNF732, AP1S1, INAVA, TSPY3, OSBPL11, EPS8L2, LIMK1, EVC2, USP3, UBIAD1, BAK1, NMD3, THOC5, NLRP11, FCRL5, ZNF771, HES5, ACAP1, CCDC70, VN1R4, RCOR2, ZNF573, USP44, ZNF79, ETV4, TBC1D10A, MYLK2, TCP11, HOXC6, MIIP, DNAJA4, EPM2A, ARSJ, FITM1, ZNF843, CLEC4C, CTAGE1, ZNF569, SPMIP4, RGS14, NOC3L, PPM1L, KIN, TAB1, RCL1, SLC47A2, MC2R, TMEM41B, GPX2, KCNN4, SH2D2A, TRIM42, TBCEL, ZNF358, THSD7B, GHRL, ASPSCR1, RFTN2, CTSE, CTAGE6, ZNF829, ZNF625, IFT56, ALDH1B1, OR4K2, GJA3, MUC4, IL27RA, COL5A1, MRAP2, DNAJC7, CDK8, ZNF426, DDIT4L, MET, LRFN1, SCOC, FCGR2B, MDK, FSD1, VAMP3, TH, BIRC3, TGM2, C1QTNF1, GTF3C4, KARS1, HOXA13, TEKT4, CMKLR2, FUT5, YKT6, ADAMTS15, BICDL1, FOXD4, TTLL1, NOP53, C19orf47, ZNF835, ING1, KCNK7, BSND, FAM20C, RFX3, AACS, SOX6, CACNB2, ANK1, FCHSD1, SFN, NAP1L4, EPHA5, MRPL32, CA9, SALL3, MED10, UBXN10, NSUN5, GLUD2, CYP27A1, CLTB, AZU1, DES, VHLL, NR5A2, FAHD2B, NOL3, OPN3, P2RY2, CTU2, SGTA, BACE2, TUBA4A, SDC4, GMCL1, BDKRB2, EXTL1, WASL, ABCA5, KBTBD7, ANO4, ISG20, APCDD1, MACROD1, ADORA2A, CC2D2B, OSBPL5, TULP2, CYP2E1, RAB38, TOB2, ZNF701, GPR173, MMP10, ZNF823, GOLT1A, ZNF799, HPGD, ACADS, ADPRH, DAND5, CHST9, RTL6, ATP6V1C1, HGSNAT, PRSS55, BET1L, ASB9, CTSB, WDR7, SGCG, TRIM13, SLC16A11, PCDHB2, HMG20B, ARL9, TEAD1, TAS2R10, ZNF366, HARS2, KHDRBS2, TRPC3, PIK3C2G, DIRAS3, ISLR2, MUS81, ZNF821, ZNF620, SIAH1, GUSB, ZDHHC20, TYW2, HPS1, ZNF32, ARHGEF7, GALNT12, AGMAT, ANKRD10, PICK1, PHGDH, PPM1J, PHF6, RAET1G, DACH1, SIX4, CCDC8, IHO1, CDC14A, TIMP1, IKZF5, SCML4, FRAT1, NSUN4, TNIP1, PARS2, RCC1L, RABGEF1, EMP2, RGS4, STAC2, ZNF615, SH2D4A, PCCA, TRIM49, SIRT1, ISM1, LMNA, NOSTRIN, ODF1, TOMM20L, CPS1, RBP1, CCM2, LCAT, RD3, NMRAL1, DEFA4, KDSR, ILDR2, TCN1, CEMIP2, ABCB8, DYRK1B, DAXX, CDS1, ZKSCAN4, UPP1, QSOX1, ZNF35, ZNF570, SEZ6, FGFBP3, SDR16C5, ZBTB6, ZNF19, MEP1B, PSMD12, IDI2, PIP5KL1, VILL, IGFBP6, ZNF580, DKK3, CBX8, FRAT2, CPPED1, MAP1LC3A, LIN37, SOD3, MPV17L2, RASL10B, GRSF1, GCDH, POLR1F, HOXC8, ZNF121, TRNP1, TFAM, SEMA4G, B3GALNT1, ASB3, RAP2B, TAX1BP3, CXCL13, ADAMTS14, CETP, WFDC2, EXOG, LOXL1, IMPDH2, URGCP, MMP13, NOB1, TCF3, CAST, YWHAG, STX1A, SLC16A3, SLC16A9, INPP5F, LCE1E, KAT5, EIF3G, SPP1, TNNT3, TNFSF18, PPFIA2, CYP4F12, MAP2K4, ALKBH5, ZZZ3, LRRN4, TRIM48, CDH4, BCKDHA, SLC7A6OS, CMTM1, TSPAN9, ZNF717, ZNF155, APBA3, SRD5A1, ZNF540, FGF20, SYNJ2, ZNF98, IGBP1, SAA2, LRIG2, RNF175, GJD3, MSTN, SMARCB1, EREG, ABCC2, ZNF564, ZNF844, FABP5, RBP3, ZNF549, ANGPTL7, OGFOD1, SIAE, QNG1, MARS2, PM20D2, RARRES2, B3GNT9, SINHCAF, ATP6V0A1, TXNIP, RPL7L1, ASAH2, PCDHA9, VGF, KLHDC9, EID3, CDH17, ERCC1, ALKBH2, RPP14, KYAT1, HSPH1, UBE2V2, ATP6AP2, AHNAK2, ZNF765, ATP13A5, LEFTY1, TRMT2A, EEF1D, MAGEA8, EPC1, ZNF845, NFKBIL1, PGA4, SUN3, SRRD, B3GNT4, ZNF141, FAM110C, TMEM100, ATOH7, OR2L2, ZNF274

Column: 12967_2024_5040_MOESM5_ESM.xlsx-Table_S2-TCGA_top_10_genes_high_risk_red_and_low_risk_green
Genes (20): NOC3L, FRAT2, ZBTB6, KPNA4, DAXX, UBE2V2, DPF2, TFAM, ATP6AP2, GRSF1, MED10, CCM2, TMEM41B, HMG20B, ERLIN2, SIRT1, OGFOD1, RPP14, NUDT9, RABGEF1

Column: 12967_2024_5040_MOESM7_ESM.xlsx-Table_S8-Unnamed_3
Genes (10): GFI1, SMARCA5, CITED2, SOCS1, ZFP36, DUSP1, SPRY2, BCL6, APOE, SCD

Column: 12967_2024_5040_MOESM7_ESM.xlsx-Table_S9-Unnamed_3
Genes (14): DACH1, DUSP1, BANF1, ZFP36, SPRY2, IL1RN, IRGM, SCD, BCL6, CITED2, USP8, PRKAA2, NCOR1, TCF7
